Paper: PMC8198249
Gene lists read by software from the paper's tables and supplementary files (Rummagene). Names were converted to human gene symbols, whatever the organism studied; row order is not kept.

Column: ijerph-18-05751.nxml--Farm_ID
Caption: observed in the majority of the samples from the two years and 21 farms (**Table 5**)  Frequency of infection by black point in wheat grain samples from the 21 Tajik farms surveyed in two study yearsF1F2F3F4F5F6F7F8F9F10F11F12F13F14F15F16F17F18F19F20F21
Genes (11): ATP5PF, F10, F11, F12, F2, F3, F5, F7, F8, F9, MAMLD1
